Paper: PMC11869478
Gene lists read by software from the paper's tables and supplementary files (Rummagene). Names were converted to human gene symbols, whatever the organism studied; row order is not kept.

Column: 13023_2025_3597_MOESM1_ESM.pdf-0-ID
Genes (19): RPS25, RPS17, RPS20, RPS15, RPS21, RPS23, RPS18, RPS24, RPS27, RPS13, FAU, HTR1E, PSMD1, RPS16, RPS29, RPS5, RPS19, RPS28, RPS26
